Paper: PMC10221594
Gene lists read by software from the paper's tables and supplementary files (Rummagene). Names were converted to human gene symbols, whatever the organism studied; row order is not kept.

Column: microorganisms-11-01353.pdf-3-S17
Genes (6): RPS18 RPS19 RPS20 RPS21 RPS23 RPS24
